Paper: PMC11156731
Gene lists read by software from the paper's tables and supplementary files (Rummagene). Names were converted to human gene symbols, whatever the organism studied; row order is not kept.

Column: 432_2024_5797_MOESM2_ESM.xlsx-Table_S3-Unnamed_1
Genes (368): AAR2 ACTL6A AHCY AKAP13 AMMECR1L APEX2 APH1A APRT ARF4 ARFGAP3 ARL2BP ASF1B ASPM ATRAID AUP1 AURKA AURKB BARD1 BCL7C BFAR BLOC1S4 BMP1 BORA BRAT1 BRCA2 BUB1 BUD31 BZW1 C8orf58 CALR CANT1 CASP2 CBX3 CCNB2 CCT2 CCT5 CCT6A CD151 CD276 CDC25A CDC45 CDCA2 CDH11 CDK1 CDK2 CDK4 CENPA CENPF CENPH CENPK CENPL CENPO CENPU CEP55 CHEK1 CHEK2 CHST14 CHTF8 CKAP2L CKAP4 CKLF CKS1B CKS2 CLN3 CLP1 CLPTM1L CMTM3 CMTM6 CNOT1 COG4 COLGALT1 COPZ1 CPSF4 CRY1 CSNK2A2 CYP27B1 CYREN DAP DARS2 DBF4 DCAF12 DCAF13 DCAF15 DCLRE1B DDIAS DDX39A DESI2 DHX40 DHX9 DLGAP5 DNAAF5 DPAGT1 DSCC1 DTL DTYMK E2F2 E2F4 E2F7 E2F8 EEF1AKMT3 EFNB1 EFTUD2 EIF3B EIF4A3 EMC8 ERCC6L ERGIC1 ERGIC3 ERI1 ERV3-1 ESCO2 ESPL1 ETV6 EZH2 FADD FAM111B FANCD2 FANCI FASTKD4 FBXO5 FBXW8 FKBP10 FKBP7 FLAD1 FNDC3B FOXM1 GABPB1 GALNT1 GATAD2A GBE1 GCC1 GCN1 GINS1 GLE1 GMPPA GNAI3 GNB2 GNL3L GNPAT GOSR2 GPN1 GPX7 GTSE1 H2AC11 H2AC17 H2AC4 H2BC17 H3C2 H3C4 HASPIN HAUS1 HDGF HEATR1 HJURP HM13 HMGN4 HMMR HNRNPA2B1 HNRNPAB HNRNPF HNRNPH1 HROB HSD17B10 HYAL2 IDH1 IFT52 IKBIP IL10RB ILF2 JAGN1 KANSL2 KARS1 KCTD5 KDELR2 KIF11 KIF14 KIF15 KIF18A KIF20A KIF2C KIF4A KIRREL1 KLHDC8A KNL1 KNTC1 KPNB1 KRTCAP2 LBR LIF LIMD1 LMAN2L LMNB1 LMNB2 LRR1 LRRC59 LRWD1 LYPLA1 MACROH2A1 MAPK7 MAPKAPK2 MCM2 MCM3 MELK METTL1 METTL23 METTL2A MIOS MLEC MLX MMP2 MPZL1 MRM2 MSI1 MYBL2 NCAPG NCAPG2 NDC80 NEDD1 NEDD4 NEMP1 NIFK NIP7 NME1-NME2 NOB1 NOL11 NOP14 NOP2 NRBP1 NT5DC2 NUP107 NUP205 NUP37 NUSAP1 NXT1 ODC1 OIP5 ORAI1 ORC1 OS9 OSTC OTULIN OXSR1 P4HB PALB2 PARPBP PBK PCNA PDIA4 PDIA6 PGAP6 PGM2 PHB1 PIGW PIMREG PLAGL2 PLEKHG2 PLK1 PMM2 POFUT1 POLD1 POP5 PPIB PPM1G PPP4C PRDX4 PRKAB1 PRKD2 PRKDC PRPF4 PRRC1 PTBP1 PTCD1 RACGAP1 RBL1 RBM15 RCC1 RCC2 RDH10 RECQL RFC2 RFC4 RNASEH2A RNF40 RNPEP RPIA RPLP0 RPN2 RPS2 RRM2 RRP1B SEC13 SEC61A1 SEC61B SELENON SF3B3 SGO1 SHC1 SHMT2 SKA1 SLC31A1 SLC35F6 SLC39A1 SLC39A7 SLC52A2 SMC4 SNRPA SNRPB SNRPG SOAT1 SPNS1 SPPL2A SRRT SRSF1 SRSF9 SSR2 SSRP1 STAT3 STK17A STK38 STMP1 STT3A SURF4 SYDE1 TACC3 TARBP2 TBC1D16 TGFB1I1 TICRR TIMELESS TLCD3A TMEM115 TMEM39A TMEM43 TOP2A TOR3A TPX2 TRAF7 TRIAP1 TRIM28 TRIP13 TROAP TTK TUFM UBE2C UBTD2 UGDH UNC119B UNG URB2 USP39 VAV2 VGLL4 VPS25 WDCP WDR3 WDR76 WEE1 XRCC2 XRN2 YKT6 ZC3HC1 ZDHHC4 ZDHHC7 ZIK1 ZNF12 ZNF200 ZNF598 ZNF629

Column: 432_2024_5797_MOESM2_ESM.xlsx-Table_S5-Unnamed_1
Genes (1921): AAAS ABCA7 ABCB6 ABCB7 ABCC1 ABCD3 ABCE1 ABHD10 ABHD14B ABHD2 ABHD4 ABT1 ACADM ACADS ACAP3 ACAT2 ACO1 ACOT7 ACSL3 ACSL4 ACSM3 ACSS2 ACTB ACTL6A ACTN1 ACTN4 ACTR1B ACTR2 ACTR3 ACY1 ADAM10 ADAT2 ADD1 ADD3 ADH5 ADISSP ADK ADM2 AGL AGO3 AGPAT1 AGPAT5 AGTRAP AHCTF1 AHNAK AIFM2 AIMP1 AIP AK1 AK2 AKAP11 AKAP9 AKIRIN1 AKNA AKR1A1 AKR1C1 AKR7A2 ALDH16A1 ALDH4A1 ALDOA ALYREF AMD1 AMDHD2 AMMECR1 ANAPC1 ANAPC11 ANAPC5 ANKHD1 ANKRD11 ANKRD12 ANKRD17 ANKRD28 ANKRD36 ANKRD52 ANKS6 ANLN ANO6 ANO9 ANP32B ANP32E ANPEP ANXA11 ANXA2 AP1B1 AP1M1 AP2A1 AP2A2 AP2B1 AP3B1 AP3M1 APEX2 APOBEC3C APOE APRT ARAF ARAP1 ARCN1 ARF1 ARF4 ARF5 ARFGAP1 ARFGAP2 ARFGEF1 ARHGAP11A ARHGAP18 ARHGAP21 ARHGAP33 ARHGDIA ARID1A ARID3A ARID4B ARL1 ARL14EP ARL5A ARL5B ARL6IP1 ARL6IP4 ARL8B ARLN ARMC1 ARMC5 ARPC1B ARRDC3 ASAP3 ASF1B ASPH ASPM ASS1 ATAD1 ATF6B ATG2A ATG4B ATG9A ATIC ATL2 ATN1 ATP11A ATP13A1 ATP13A2 ATP13A3 ATP1A1 ATP1B3 ATP2A2 ATP5F1A ATP5F1B ATP5F1C ATP5F1D ATP5MC3 ATP5MF ATP5MJ ATP5PB ATP5PF ATP5PO ATP6AP2 ATP6V0A1 ATP6V0D1 ATP6V1F ATR ATRX ATXN2L AURKA AURKAIP1 AXIN1 B2M B3GAT3 B3GNT2 B4GALNT1 B4GALNT4 B4GALT2 B4GALT3 B4GALT5 BABAM1 BAG4 BAG6 BAHD1 BAIAP3 BAP1 BAX BAZ1A BAZ1B BBC3 BBLN BCAR1 BCAT1 BCKDK BCL2L12 BCL6 BCL9L BCORL1 BDP1 BET1 BET1L BHLHE40 BIRC2 BIRC5 BIRC6 BKGD BLM BLTP2 BLVRB BMP1 BOD1 BPNT2 BRAF BRK1 BRWD1 BTBD2 BTF3 BTG2 BUB1 BUB1B C11orf58 C12orf57 C1GALT1 C1QBP C2CD2L C2CD5 C5orf15 C5orf24 C6orf62 CAB39 CABIN1 CACYBP CALCOCO2 CALU CAMSAP2 CANX CARD9 CARHSP1 CARM1 CARMIL2 CARNMT1 CAST CAT CAVIN2 CBFB CBL CBX3 CBX6 CBX8 CC2D1B CCDC117 CCDC124 CCDC183 CCDC25 CCDC88A CCNA2 CCNB1 CCNB1IP1 CCND3 CCNF CCNG1 CCNI CCNT1 CCPG1 CCS CCT2 CCT4 CCT5 CCT7 CCT8 CD151 CD46 CD55 CDC34 CDC37 CDC42 CDC42SE1 CDC6 CDC73 CDCA2 CDCA4 CDK1 CDK6 CDR2L CDT1 CDV3 CELF1 CELSR2 CELSR3 CENPE CENPF CENPK CENPX CEP131 CEP170 CEP20 CEP250 CEP57 CEP78 CEP85 CES2 CETN3 CFAP97 CFDP1 CHCHD2 CHCHD3 CHD1 CHEK1 CHERP CHP1 CHPF CHPT1 CHTF8 CIAO2A CIC CIP2A CKAP2 CKAP5 CLCN3 CLINT1 CLK1 CLK4 CLN6 CLPP CLSTN1 CLTC CLUH CMBL CNIH1 CNOT1 CNOT11 CNOT12 CNOT6 CNOT8 CNP COG4 COG5 COG6 COMMD2 COMT COPA COPB1 COPB2 COPE COPG2 COPS2 COPS4 COPS8 COQ8A COX5A COX5B COX6A1 COX6C COX8A COXFA4 CPD CPEB4 CPED1 CPNE3 CPSF4 CRAT CRELD1 CRKL CRLS1 CROCC CRYZ CS CSE1L CSK CSNK1D CSNK2A2 CST3 CTDSP1 CTDSPL2 CTNNA1 CTSB CTSC CTTN CUL4B CUL9 CUTA CUX1 CWC15 CYB5B CYB5R3 CYBA CYBC1 CYC1 CYCS CYP51A1 CYREN D2HGDH DAP DAPK3 DARS1 DBN1 DBNL DCAF15 DCAF7 DCAKD DCP2 DCPH1 DCTN1 DCUN1D4 DCXR DDI2 DDR1 DDX1 DDX17 DDX18 DDX21 DDX5 DDX50 DDX51 DDX52 DDX54 DDX56 DDX6 DEAF1 DEF8 DEK DENND4C DENR DEPDC1 DEPDC1B DGAT1 DGCR2 DGCR6L DGUOK DHRS11 DHX38 DHX40 DHX9 DIAPH3 DICER1 DIXDC1 DLAT DLG5 DLGAP4 DLGAP5 DLK1 DNAAF5 DNAJA1 DNAJA2 DNAJA3 DNAJB11 DNAJB2 DNAJB9 DNAJC10 DNAJC2 DNAJC25 DNAJC4 DNAJC8 DNASE1 DNPEP DNPH1 DNTTIP2 DOCK6 DOT1L DPH5 DPM3 DPP3 DPY19L1 DRC4 DSG2 DSTN DTL DUSP11 DUT DYNC1H1 E2F1 ECH1 ECHDC1 ECI1 ECPAS ECSIT ECT2 EDC4 EDEM1 EDEM3 EEF1A1 EEF1A2 EEF1B2 EEF1D EEF2 EGLN1 EGLN3 EHBP1 EHBP1L1 EHD1 EHMT2 EI24 EIF1 EIF1AX EIF2A EIF2S3 EIF3B EIF3E EIF3G EIF3H EIF3L EIF3M EIF4A2 EIF4B EIF4EBP2 EIF4G3 EIF5B ELF1 ELL ELOB ELOVL5 ELOVL6 EML2 EML4 ENO2 ENOPH1 ENPP3 ENTPD6 ENY2 EP400 EPHB4 EPN1 EPPK1 EPRS1 EPS15 ERBB2 ERCC1 EREG ERF ERG28 ERLEC1 ERMP1 ERN1 ERO1A ERV3-1 ESD ESF1 ETF1 ETFA ETNK1 EXOC4 EXOC5 EXOSC9 EZR FADS1 FADS2 FADS3 FAF1 FAM117A FAM156B FAM168A FAM234A FANCI FARSA FARSB FASTK FAU FAXDC2 FBXL19 FBXO30 FBXO5 FBXO7 FBXW5 FCHSD1 FDFT1 FDXR FEN1 FEZ2 FGD6 FGFR1OP2 FGFR3 FGFR4 FH FHIP2A FHIP2B FHL3 FKBP1A FKBP3 FKBP5 FKBP8 FLII FLNA FLVCR1 FNBP4 FNDC3B FOSL1 FOXJ3 FOXK2 FRG1 FSCN1 FTH1 FUBP1 FURIN FUS FZR1 G2E3 G3BP2 G6PC3 G6PD GABARAPL2 GABRE GALK1 GALNS GALNT2 GALNT4 GAMT GAN GART GATAD2A GBE1 GCC2 GCDH GCFC2 GCSH GDF15 GDI2 GDPD5 GET3 GFER GGCT GGT1 GHDC GINS1 GLB1 GLO1 GLRX GLS GLUD1 GMCL1 GMEB2 GMIP GNA11 GNA13 GNAI3 GNB2 GNE GNL1 GNPNAT1 GOLGA4 GOLGA5 GOLGA7 GOLGB1 GOLPH3 GOLPH3L GPAA1 GPHRA GPR160 GPS1 GPSM1 GPSM2 GPX4 GRAMD1A GRHPR GRIPAP1 GRK2 GRK6 GSE1 GSK3A GSN GSPT1 GSTO1 GTF2I GTF3A GTF3C1 GTF3C3 GTF3C5 GTPBP2 H1-10 H1-2 H2AX H2BC4 H3-3A H4C8 H6PD HADHA HAGH HAPSTR1 HAT1 HAUS7 HBP1 HDAC6 HDGF HDGFL2 HEATR1 HECTD1 HELZ2 HERC2 HERC4 HES6 HEXB HGS HHEX HIBCH HIGD1A HIGD2A HK2 HMBOX1 HMBS HMG20A HMG20B HMGA1 HMGB1 HMGCR HMGCS1 HMGN1 HMGN2 HMMR HNRNPA1 HNRNPA1L3 HNRNPDL HNRNPH1 HNRNPK HNRNPR HOMER1 HOOK2 HPRT1 HROB HSD17B4 HSD17B7 HSD3B7 HSP90AA1 HSP90AB1 HSP90B1 HSPA13 HSPA1B HSPA4 HSPA5 HSPA8 HSPA9 HSPB1 HSPBP1 HSPD1 HSPE1 HSPG2 HSPH1 HYCC1 HYCC2 IARS2 IBTK ICAM5 ICE1 IDH2 IDI1 IDS IER2 IFNGR1 IGBP1 IGF2R IGFBP4 IKBKG ILF2 ILRUN IMMT INCENP INPPL1 INTS1 IPO5 IPO7 IQGAP1 IREB2 IRF3 IRGQ ISOC2 ITCH ITGB1 ITGB3BP ITPR3 ITSN2 IVNS1ABP JAK1 JDP2 JMJD1C JUN JUNB JUND JUP KARS1 KBTBD2 KCNAB2 KCTD15 KCTD20 KDELR2 KDELR3 KDM1A KDM1B KDM3A KDM3B KDM4B KDM5B KDM5C KDM6B KGD4 KHSRP KIDINS220 KIF11 KIF15 KIF18B KIF20B KIF21A KIF22 KIF2A KIF5A KIFC1 KIFC2 KIFC3 KLC4 KLHL21 KLHL24 KMT2C KMT2D KMT2E KMT5B KNL1 KPNA1 KPNA2 KPNA4 KPNA6 KRAS KRI1 KRT19 KXD1 LAMA5 LAMP2 LAMTOR1 LAMTOR4 LAPTM4A LAPTM4B LARGE2 LARP4 LCAT LDAH LDHA LENG8 LGALS1 LGALS3BP LIG1 LIMD1 LIME1 LIMS1 LIN7C LLGL1 LMAN2 LMBRD1 LMF2 LMNB1 LNPEP LNPK LRP10 LRPPRC LRRC41 LRRC61 LRRFIP1 LSM14A LSM3 LSM5 LSM7 LSS LTAP1 LTBP3 LTBR LYPLA1 LYPLA2 LYZ MACROH2A1 MAD2L1 MAD2L2 MAF1 MAFG MAGED2 MAGOH MAN1A1 MAN2A2 MAN2B1 MAN2C1 MAP1B MAP1LC3B MAP2K2 MAP3K2 MAP3K4 MAP4K2 MAP4K4 MAP7D1 MAPK14 MAPK3 MAPK6 MAPK8IP3 MAPKBP1 MARCHF6 MATR3 MAZ MBD3 MBD6 MBNL1 MBNL2 MC1R MCL1 MCM2 MCM3AP MCM5 MCPH1 MCRIP1 MCRS1 MDH1 MDH2 MDK MDM4 MDN1 MECP2 MED13L MED16 MED29 MEGF8 MELK METAP1 METAP2 METTL5 METTL9 MGA MGAT4B MGRN1 MIB1 MIB2 MICAL1 MICALL2 MID1IP1 MIDN MIF MIS12 MIS18BP1 MKLN1 MLEC MLF2 MLST8 MLXIP MLXIPL MMAB MMADHC MMD MMS22L MMUT MNT MOB1A MOCS2 MOGS MON1B MORC3 MORF4L2 MPC1 MPHOSPH10 MPI MPND MPZL1 MPZL3 MROH1 MRPL12 MRPL13 MRPL14 MRPL15 MRPL16 MRPL19 MRPL28 MRPL3 MRPL30 MRPL32 MRPL4 MRPL42 MRPL50 MRPL55 MRPS2 MRPS28 MRPS34 MSH2 MSH3 MSH6 MSI2 MSL1 MSMO1 MSRB1 MT2A MTA1 MTCH2 MTFP1 MTFR1 MTHFD1 MTIF2 MTMR4 MVD MVK MXD1 MXD4 MXRA8 MYBL2 MYCBP MYH9 MYL12A MYL12B MYL6B MYO1C MYO9B MYRF MYSM1 MZT1 MZT2A MZT2B N4BP2L2 NABP1 NACA NACC1 NADK NADSYN1 NAP1L1 NAPG NASP NAT14 NBEAL2 NCAPG NCAPG2 NCBP2 NCBP3 NCKAP1 NCLN NCOA3 NCR3LG1 NDC1 NDC80 NDUFA1 NDUFA10 NDUFA11 NDUFA12 NDUFA13 NDUFA2 NDUFA7 NDUFAB1 NDUFB11 NDUFB5 NDUFB7 NDUFB8 NDUFS4 NDUFS5 NDUFS8 NDUFV1 NDUFV2 NEK2 NELFB NET1 NF1 NFIC NFIL3 NFRKB NGLY1 NHERF2 NHP2 NHSL3 NIBAN2 NIPA1 NIPSNAP2 NISCH NKTR NME4 NOL8 NOLC1 NOP53 NOS3 NOTUM NPC1 NPEPPS NPHP4 NPIPA1 NPLOC4 NPM1 NPRL3 NR3C1 NRIP1 NSA2 NSD3 NSDHL NSMF NT5DC1 NT5DC2 NUBP2 NUCB2 NUCKS1 NUDT21 NUDT4 NUF2 NUFIP1 NUMA1 NUMBL NUP107 NUP153 NUP210 NUS1 NUSAP1 OAZ1 OBSL1 OGA OGFR OLA1 OPN3 ORAI2 ORC1 ORC2 ORC3 OSBP2 OSBPL3 OSBPL8 OSBPL9 OSGIN1 OSGIN2 OSTC OTUD4 P4HA1 PA2G4 PABIR2 PABPC1 PABPC4 PABPN1 PACSIN2 PAFAH1B2 PAICS PAK2 PAK4 PALM PALM3 PANK1 PANK3 PAPOLA PAPSS1 PAQR4 PARPBP PATL1 PAXBP1 PBK PC PCBP1 PCGF2 PCIF1 PCK2 PCLAF PCM1 PCMT1 PCMTD1 PCNP PCNT PCOLCE PCSK6 PCYT2 PDAP1 PDCD6IP PDHA1 PDIA6 PDK1 PDLIM5 PDLIM7 PDZD8 PEAK1 PER1 PEX6 PFAS PFDN4 PFDN5 PFKFB2 PFKFB4 PFKL PFKP PGGHG PGM3 PGRMC1 PGRMC2 PHF10 PHF14 PHF3 PHIP PHPT1 PHYKPL PIGN PIGQ PIGT PIK3C2A PIK3CA PIK3CB PIK3CD PIM1 PIN1 PITPNM2 PKLR PLCD1 PLCD3 PLCG1 PLEC PLEKHA2 PLEKHA4 PLEKHB2 PLEKHG2 PLEKHJ1 PLIN2 PLIN3 PLK1 PLK4 PLXNA1 PLXNA3 PLXND1 PMM1 PMPCB PNISR PNN PNPLA8 PNRC2 POLD1 POLD2 POLD4 POLK POLR1A POLR1B POLR2E POLR2J POLR2K POLR2M POMP POP7 POR PPA1 PPARD PPIA PPID PPIG PPIL1 PPIL2 PPOX PPP1CA PPP1CC PPP1R10 PPP1R15A PPP1R16A PPP1R2 PPP2R1A PPP2R1B PPP2R2A PPP2R5A PPP2R5E PPP4C PPP6R1 PPP6R2 PQBP1 PRC1 PRDX1 PRDX2 PRDX5 PREP PREPL PRIM2 PRKAB2 PRKAR1A PRKAR1B PRKCSH PRKRA PRKRIP1 PRMT1 PRMT5 PROS1 PRP4K PRPF38B PRPF6 PRR11 PRR12 PRRC1 PRRC2C PRSS53 PRUNE1 PSAP PSD4 PSKH1 PSMA2 PSMA4 PSMA5 PSMA6 PSMA7 PSMB7 PSMD10 PSMD12 PSMD14 PSMD6 PSME4 PTAR1 PTBP1 PTBP3 PTDSS2 PTGES2 PTGES3 PTK7 PTMA PTOV1 PTP4A1 PTP4A2 PTPN11 PTPN12 PTPRF PTPRS PTTG1 PUF60 PUM2 PUM3 PYCR1 PYURF QKI QSER1 QSOX1 QTRT1 R3HDM1 RAB10 RAB11B RAB14 RAB1B RAB27A RAB28 RAB31 RAB4A RABEP1 RABGGTA RABGGTB RABL3 RAC3 RACGAP1 RAD18 RAD21 RAD23B RAF1 RALB RALGDS RAN RANBP2 RANGAP1 RAP1GAP RAP2C RAPGEF1 RARS1 RBBP4 RBBP7 RBBP8 RBIS RBL2 RBM14 RBM25 RBM27 RBM28 RBM42 RBMX RCC1L RCN2 RCOR1 RDH11 RECQL4 REEP4 REEP6 RELA RELN REXO2 RFC1 RFC3 RFC4 RFC5 RFNG RFXANK RGL2 RHBDF1 RHOBTB3 RHOC RHOT1 RHOT2 RIC8A RICTOR RIF1 RIMOC1 RIOK3 RIPOR1 RLIM RNASEH2A RNASET2 RNF111 RNF126 RNF138 RNF145 RNF187 RNF20 RNF215 RNF24 RNF26 RNGTT RNH1 RNMT RNPEPL1 RNPS1 RO60 ROCK2 ROMO1 RPA1 RPA3 RPL10A RPL11 RPL13 RPL13A RPL14 RPL17 RPL18A RPL21 RPL22 RPL23 RPL24 RPL26 RPL27 RPL28 RPL30 RPL31 RPL34 RPL35A RPL36 RPL36A RPL39 RPL4 RPL41 RPL5 RPL6 RPL7 RPL8 RPL9 RPLP1 RPLP2 RPS12 RPS13 RPS15 RPS15A RPS16 RPS18 RPS19 RPS2 RPS20 RPS21 RPS23 RPS24 RPS25 RPS27 RPS27A RPS27L RPS28 RPS3A RPS4X RPS5 RPS6 RPS6KA3 RPS6KB1 RPS6KB2 RPS7 RPS9 RPTOR RRM1 RRM2 RRM2B RRP1 RSF1 RSL1D1 RSRC1 RTL10 RTN3 RTRAF RUNX1 RUSF1 RWDD1 RYBP S100A6 SAC3D1 SACK1D SAPCD2 SARS2 SAT1 SBDS SBNO1 SC5D SCAF1 SCAF11 SCAMP2 SCAMP3 SCAND1 SCAP SCCPDH SCD SCFD1 SCOC SCP2 SCYL1 SDHD SEC16A SEC22B SEC23A SEC31A SEC61G SEC62 SEL1L SELENBP1 SELENOF SELENOO SEMA4C SEPTIN2 SEPTIN9 SERBP1 SERF2 SERINC1 SERINC3 SERP1 SERPINB9 SERPINF1 SERPINH1 SET SETD1B SETD5 SETX SF1 SF3B1 SF3B3 SF3B5 SFPQ SFT2D1 SFXN1 SGO1 SGO2 SGPP1 SGSM2 SGSM3 SH2B1 SH3BGRL3 SH3BP1 SH3BP2 SH3GL1 SH3GLB2 SHISA5 SHKBP1 SHLD2 SHPRH SIN3B SINHCAF SIRT2 SIRT7 SIVA1 SIX4 SKA1 SKIC2 SKIC3 SKIC8 SKP1 SKP2 SLC16A1 SLC19A1 SLC1A4 SLC1A5 SLC20A1 SLC25A1 SLC25A23 SLC25A25 SLC25A3 SLC25A33 SLC25A39 SLC25A42 SLC25A5 SLC27A5 SLC29A1 SLC2A3 SLC2A4RG SLC30A10 SLC30A5 SLC31A1 SLC35A3 SLC35F5 SLC38A2 SLC38A5 SLC39A10 SLC39A14 SLC43A1 SLC4A2 SLC4A7 SLC5A3 SLC60A2 SLC66A1 SLC66A2 SLC67A1 SLC6A6 SLC6A9 SLC71A1 SLC7A11 SLC7A5 SLC9A8 SLK SMAD5 SMAP2 SMARCD2 SMC2 SMC4 SMG1 SMIM13 SMIM3 SMPD4 SMS SMTN SNAP23 SNRNP25 SNRNP27 SNRNP48 SNRPB SNRPB2 SNRPD1 SNRPE SNRPG SNX13 SNX15 SNX3 SNX6 SNX9 SON SOS1 SOX12 SOX5 SPAG5 SPAG9 SPC24 SPCS2 SPDL1 SPG7 SPHK1 SPNS1 SPOUT1 SQLE SQSTM1 SREBF1 SREBF2 SREK1 SRM SRP19 SRP54 SRP72 SRP9 SRPK1 SRRT SRSF3 SRSF9 SSNA1 SSR1 SSR2 SSR3 ST13 ST3GAL1 ST6GAL1 STAG2 STARD4 STARD7 STAT5B STIL STK11 STK25 STK40 STMN1 STOM STRAP STRN4 STT3B STX2 STX3 STX7 STXBP4 SUB1 SUCLA2 SUCLG1 SUCLG2 SUCO SUDS3 SUGP2 SULT1A1 SUMO2 SUPT5H SYNCRIP SYNGR2 SYPL1 SZT2 TAB3 TACC3 TADA1 TANGO2 TAOK1 TAOK2 TARBP1 TAX1BP1 TBC1D10B TBC1D13 TBC1D9B TBCA TBCD TBL3 TCAIM TCERG1 TCF25 TCF3 TCP1 TDP1 TECR TERF1 TESC TET1 TFAM TFDP1 TFG TFR2 TFRC TGFB1 TGFBR1 TGM2 THAP4 THEM6 THOP1 TIA1 TIMM10B TIMM13 TJP2 TK1 TKFC TKT TLE5 TLN1 TM7SF2 TMED2 TMED7-TICAM2 TMED8 TMEM106B TMEM123 TMEM129 TMEM141 TMEM161A TMEM181 TMEM201 TMEM219 TMEM222 TMEM230 TMEM33 TMEM38B TMEM41A TMEM64 TMEM87B TMEM8B TMEM97 TMPO TMSB4X TMX3 TNIP1 TNKS2 TNPO1 TNPO3 TNRC18 TNXB TOM1L1 TOMM20 TOMM40 TOMM6 TOMM7 TOMM70 TOP1 TOP1MT TOP2A TOR1AIP2 TOR4A TP53BP1 TPM1 TPM2 TPM4 TPR TPRA1 TPT1 TPX2 TRAF7 TRAPPC12 TRAPPC5 TRAPPC6B TRAPPC8 TRIB3 TRIM10 TRIM28 TRIM44 TRIM56 TRIP12 TRMT1 TRMT2A TRMT61A TRUB1 TSN TSPAN14 TSPAN17 TSR1 TST TTC19 TTC3 TTPAL TUBA4A TUBB2A TUBB4B TUBB6 TUBG1 TUT4 TVP23B TXN2 TXNDC5 UAP1L1 UBA5 UBE2D1 UBE2E1 UBE2I UBE2R2 UBE3A UBE3C UBL4A UBN2 UBR5 UBXN6 UBXN7 UFL1 UGCG UGDH UGGT1 UHMK1 UHRF1 UNC119B UPF1 UQCR10 UQCR11 UQCRB UQCRC1 UQCRC2 UQCRH USF2 USP1 USP22 USP24 USP34 USP40 USP45 USP7 USP8 UTP14C UTP18 VAMP8 VAPA VARS2 VBP1 VCPIP1 VDAC1 VDAC2 VDAC3 VEZT VMA21 VMP1 VPS13A VPS13C VPS28 VPS29 VPS39 VPS51 VPS54 VRK2 VTA1 VWA8 WASHC4 WDHD1 WDR1 WDR13 WDR45 WDR83OS WEE1 WHR1 WRN XIAP XPO7 XPOT XPR1 XRCC1 XRCC3 XRCC5 XRCC6 XRN1 XYLT2 YIF1A YIF1B YIPF3 YIPF4 YIPF5 YJEFN3 YWHAE YWHAZ ZBTB33 ZBTB40 ZC3H18 ZC3H7B ZCCHC9 ZDHHC8 ZER1 ZFAND5 ZFPL1 ZFYVE27 ZGPAT ZMIZ2 ZMPSTE24 ZMYM2 ZMYND8 ZNF134 ZNF146 ZNF276 ZNF282 ZNF318 ZNF444 ZNF460 ZNF529 ZNF562 ZNF574 ZNF592 ZNF598 ZNF638 ZNF664 ZNF706 ZNF746 ZNF787 ZNF83 ZNF841 ZNHIT3 ZRANB3 ZSWIM8 ZWILCH ZYX

Column: 432_2024_5797_MOESM2_ESM.xlsx-Table_S5-Unnamed_2
Genes (1925): AAAS ABCA7 ABCB6 ABCB7 ABCC1 ABCD3 ABCE1 ABHD10 ABHD14B ABHD2 ABHD4 ABT1 ACADM ACADS ACAP3 ACAT2 ACO1 ACOT7 ACSL3 ACSL4 ACSM3 ACSS2 ACTB ACTL6A ACTN1 ACTN4 ACTR1B ACTR2 ACTR3 ACY1 ADAM10 ADAT2 ADD1 ADD3 ADH5 ADISSP ADK ADM2 AGL AGO3 AGPAT1 AGPAT5 AGTRAP AHCTF1 AHNAK AIFM2 AIMP1 AIP AK1 AK2 AKAP11 AKAP9 AKIRIN1 AKNA AKR1A1 AKR1C1 AKR7A2 ALDH16A1 ALDH4A1 ALDOA ALYREF AMD1 AMDHD2 AMMECR1 ANAPC1 ANAPC11 ANAPC5 ANKHD1 ANKRD11 ANKRD12 ANKRD17 ANKRD28 ANKRD36 ANKRD52 ANKS6 ANLN ANO6 ANO9 ANP32B ANP32E ANPEP ANXA11 ANXA2 AP1B1 AP1M1 AP2A1 AP2A2 AP2B1 AP3B1 AP3M1 APEX2 APOBEC3C APOE APRT ARAF ARAP1 ARCN1 ARF1 ARF4 ARF5 ARFGAP1 ARFGAP2 ARFGEF1 ARHGAP11A ARHGAP18 ARHGAP21 ARHGAP33 ARHGDIA ARID1A ARID3A ARID4B ARL1 ARL14EP ARL5A ARL5B ARL6IP1 ARL6IP4 ARL8B ARLN ARMC1 ARMC5 ARPC1B ARRDC3 ASAP3 ASF1B ASPH ASPM ASS1 ATAD1 ATF6B ATG2A ATG4B ATG9A ATIC ATL2 ATN1 ATP11A ATP13A1 ATP13A2 ATP13A3 ATP1A1 ATP1B3 ATP2A2 ATP5F1A ATP5F1B ATP5F1C ATP5F1D ATP5MC3 ATP5MF ATP5MJ ATP5PB ATP5PF ATP5PO ATP6AP2 ATP6V0A1 ATP6V0D1 ATP6V1F ATR ATRX ATXN2L AURKA AURKAIP1 AXIN1 B2M B3GAT3 B3GNT2 B4GALNT1 B4GALNT4 B4GALT2 B4GALT3 B4GALT5 BABAM1 BAG4 BAG6 BAHD1 BAIAP3 BAP1 BAX BAZ1A BAZ1B BBC3 BBLN BCAR1 BCAT1 BCKDK BCL2L12 BCL6 BCL9L BCORL1 BDP1 BET1 BET1L BHLHE40 BIRC2 BIRC5 BIRC6 BKGD BLM BLTP2 BLVRB BMP1 BOD1 BPNT2 BRAF BRK1 BRWD1 BTBD2 BTF3 BTG2 BUB1 BUB1B C11orf58 C12orf57 C1GALT1 C1QBP C2CD2L C2CD5 C5orf15 C5orf24 C6orf62 CAB39 CABIN1 CACYBP CALCOCO2 CALU CAMSAP2 CANX CARD9 CARHSP1 CARM1 CARMIL2 CARNMT1 CAST CAT CAVIN2 CBFB CBL CBX3 CBX6 CBX8 CC2D1B CCDC117 CCDC124 CCDC183 CCDC25 CCDC88A CCNA2 CCNB1 CCNB1IP1 CCND3 CCNF CCNG1 CCNI CCNT1 CCPG1 CCS CCT2 CCT4 CCT5 CCT7 CCT8 CD151 CD46 CD55 CDC34 CDC37 CDC42 CDC42SE1 CDC6 CDC73 CDCA2 CDCA4 CDK1 CDK6 CDR2L CDT1 CDV3 CELF1 CELSR2 CELSR3 CENPE CENPF CENPK CENPX CEP131 CEP170 CEP20 CEP250 CEP57 CEP78 CEP85 CES2 CETN3 CFAP97 CFDP1 CHCHD2 CHCHD3 CHD1 CHEK1 CHERP CHP1 CHPF CHPT1 CHTF8 CIAO2A CIC CIP2A CKAP2 CKAP5 CLCN3 CLINT1 CLK1 CLK4 CLN6 CLPP CLSTN1 CLTC CLUH CMBL CNIH1 CNOT1 CNOT11 CNOT12 CNOT6 CNOT8 CNP COG4 COG5 COG6 COMMD2 COMT COPA COPB1 COPB2 COPE COPG2 COPS2 COPS4 COPS8 COQ8A COX5A COX5B COX6A1 COX6C COX8A COXFA4 CPD CPEB4 CPED1 CPNE3 CPSF4 CRAT CRELD1 CRKL CRLS1 CROCC CRYZ CS CSE1L CSK CSNK1D CSNK2A2 CST3 CTDSP1 CTDSPL2 CTNNA1 CTSB CTSC CTTN CUL4B CUL9 CUTA CUX1 CWC15 CYB5B CYB5R3 CYBA CYBC1 CYC1 CYCS CYP51A1 CYREN D2HGDH DAP DAPK3 DARS1 DBN1 DBNL DCAF15 DCAF7 DCAKD DCP2 DCPH1 DCTN1 DCUN1D4 DCXR DDI2 DDR1 DDX1 DDX17 DDX18 DDX21 DDX5 DDX50 DDX51 DDX52 DDX54 DDX56 DDX6 DEAF1 DEF8 DEK DENND4C DENR DEPDC1 DEPDC1B DGAT1 DGCR2 DGCR6L DGUOK DHRS11 DHX38 DHX40 DHX9 DIAPH3 DICER1 DIXDC1 DLAT DLG5 DLGAP4 DLGAP5 DLK1 DNAAF5 DNAJA1 DNAJA2 DNAJA3 DNAJB11 DNAJB2 DNAJB9 DNAJC10 DNAJC2 DNAJC25 DNAJC4 DNAJC8 DNASE1 DNPEP DNPH1 DNTTIP2 DOCK6 DOT1L DPH5 DPM3 DPP3 DPY19L1 DRC4 DSG2 DSTN DTL DUSP11 DUT DYNC1H1 E2F1 ECH1 ECHDC1 ECI1 ECPAS ECSIT ECT2 EDC4 EDEM1 EDEM3 EEF1A1 EEF1A2 EEF1B2 EEF1D EEF2 EGLN1 EGLN3 EHBP1 EHBP1L1 EHD1 EHMT2 EI24 EIF1 EIF1AX EIF2A EIF2S3 EIF3B EIF3E EIF3G EIF3H EIF3L EIF3M EIF4A2 EIF4B EIF4EBP2 EIF4G3 EIF5B ELF1 ELL ELOB ELOVL5 ELOVL6 EML2 EML4 ENO2 ENOPH1 ENPP3 ENTPD6 ENY2 EP400 EPHB4 EPN1 EPPK1 EPRS1 EPS15 ERBB2 ERCC1 EREG ERF ERG28 ERLEC1 ERMP1 ERN1 ERO1A ERV3-1 ESD ESF1 ETF1 ETFA ETNK1 EXOC4 EXOC5 EXOSC9 EZR FADS1 FADS2 FADS3 FAF1 FAM117A FAM156B FAM168A FAM234A FANCI FARSA FARSB FASTK FAU FAXDC2 FBXL19 FBXO30 FBXO5 FBXO7 FBXW5 FCHSD1 FDFT1 FDXR FEN1 FEZ2 FGD6 FGFR1OP2 FGFR3 FGFR4 FH FHIP2A FHIP2B FHL3 FKBP1A FKBP3 FKBP5 FKBP8 FLII FLNA FLVCR1 FNBP4 FNDC3B FOSL1 FOXJ3 FOXK2 FRG1 FSCN1 FTH1 FUBP1 FURIN FUS FZR1 G2E3 G3BP2 G6PC3 G6PD GABARAPL2 GABRE GALK1 GALNS GALNT2 GALNT4 GAMT GAN GART GATAD2A GBE1 GCC2 GCDH GCFC2 GCSH GDF15 GDI2 GDPD5 GET3 GFER GGCT GGT1 GHDC GINS1 GLB1 GLO1 GLRX GLS GLUD1 GMCL1 GMEB2 GMIP GNA11 GNA13 GNAI3 GNB2 GNE GNL1 GNPNAT1 GOLGA4 GOLGA5 GOLGA7 GOLGB1 GOLPH3 GOLPH3L GPAA1 GPHRA GPR160 GPS1 GPSM1 GPSM2 GPX4 GRAMD1A GRHPR GRIPAP1 GRK2 GRK6 GSE1 GSK3A GSN GSPT1 GSTO1 GTF2I GTF3A GTF3C1 GTF3C3 GTF3C5 GTPBP2 H1-10 H1-2 H2AC18 H2AC19 H2AX H3-3A H4C8 H6PD HADHA HAGH HAPSTR1 HAT1 HAUS7 HBP1 HDAC6 HDGF HDGFL2 HEATR1 HECTD1 HELZ2 HERC2 HERC4 HES6 HEXB HGS HHEX HIBCH HIGD1A HIGD2A HK2 HMBOX1 HMBS HMG20A HMG20B HMGA1 HMGB1 HMGCR HMGCS1 HMGN1 HMGN2 HMMR HNRNPA1 HNRNPA1L3 HNRNPDL HNRNPH1 HNRNPK HNRNPR HOMER1 HOOK2 HPRT1 HROB HSD17B4 HSD17B7 HSD3B7 HSP90AA1 HSP90AB1 HSP90B1 HSPA13 HSPA1B HSPA4 HSPA5 HSPA8 HSPA9 HSPB1 HSPBP1 HSPD1 HSPE1 HSPG2 HSPH1 HYCC1 HYCC2 IARS2 IBTK ICAM5 ICE1 IDH2 IDI1 IDS IER2 IFNGR1 IGBP1 IGF2R IGFBP4 IKBKG ILF2 ILRUN IMMT INCENP INPPL1 INTS1 IPO5 IPO7 IQGAP1 IREB2 IRF3 IRGQ ISOC2 ITCH ITGB1 ITGB3BP ITPR3 ITSN2 IVNS1ABP JAK1 JDP2 JMJD1C JUN JUNB JUND JUP KARS1 KBTBD2 KCNAB2 KCTD15 KCTD20 KDELR2 KDELR3 KDM1A KDM1B KDM3A KDM3B KDM4B KDM5B KDM5C KDM6B KGD4 KHSRP KIDINS220 KIF11 KIF15 KIF18B KIF20B KIF21A KIF22 KIF2A KIF5A KIFC1 KIFC2 KIFC3 KLC4 KLHL21 KLHL24 KMT2C KMT2D KMT2E KMT5B KNL1 KPNA1 KPNA2 KPNA4 KPNA6 KRAS KRI1 KRT19 KXD1 LAMA5 LAMP2 LAMTOR1 LAMTOR4 LAPTM4A LAPTM4B LARGE2 LARP4 LCAT LDAH LDHA LENG8 LGALS1 LGALS3BP LIG1 LIMD1 LIME1 LIMS1 LIN7C LLGL1 LMAN2 LMBRD1 LMF2 LMNB1 LNPEP LNPK LRP10 LRPPRC LRRC41 LRRC61 LRRFIP1 LSM14A LSM3 LSM5 LSM7 LSS LTAP1 LTBP3 LTBR LYPLA1 LYPLA2 LYZ MACROH2A1 MAD2L1 MAD2L2 MAF1 MAFG MAGED2 MAGOH MAN1A1 MAN2A2 MAN2B1 MAN2C1 MAP1B MAP1LC3B MAP2K2 MAP3K2 MAP3K4 MAP4K2 MAP4K4 MAP7D1 MAPK14 MAPK3 MAPK6 MAPK8IP3 MAPKBP1 MARCHF6 MATR3 MAZ MBD3 MBD6 MBNL1 MBNL2 MC1R MCL1 MCM2 MCM3AP MCM5 MCPH1 MCRIP1 MCRS1 MDH1 MDH2 MDK MDM4 MDN1 MECP2 MED13L MED16 MED29 MEGF8 MELK METAP1 METAP2 METTL5 METTL9 MGA MGAT4B MGRN1 MIB1 MIB2 MICAL1 MICALL2 MID1IP1 MIDN MIF MIS12 MIS18BP1 MKLN1 MLEC MLF2 MLST8 MLXIP MLXIPL MMAB MMADHC MMD MMS22L MMUT MNT MOB1A MOCS2 MOGS MON1B MORC3 MORF4L2 MPC1 MPHOSPH10 MPI MPND MPZL1 MPZL3 MROH1 MRPL12 MRPL13 MRPL14 MRPL15 MRPL16 MRPL19 MRPL28 MRPL3 MRPL30 MRPL32 MRPL4 MRPL42 MRPL50 MRPL55 MRPS2 MRPS28 MRPS34 MSH2 MSH3 MSH6 MSI2 MSL1 MSMO1 MSRB1 MT-ATP6 MT2A MTA1 MTCH2 MTFP1 MTFR1 MTHFD1 MTIF2 MTMR4 MVD MVK MXD1 MXD4 MXRA8 MYBL2 MYCBP MYH9 MYL12A MYL12B MYL6B MYO18A MYO1C MYO9B MYRF MYSM1 MZT1 MZT2A MZT2B N4BP2L2 NABP1 NACA NACC1 NADK NADSYN1 NAP1L1 NAPG NASP NAT14 NBEAL2 NCAPG NCAPG2 NCBP2 NCBP3 NCKAP1 NCLN NCOA3 NCR3LG1 NDC1 NDC80 NDUFA1 NDUFA10 NDUFA11 NDUFA12 NDUFA13 NDUFA2 NDUFA7 NDUFAB1 NDUFB11 NDUFB5 NDUFB7 NDUFB8 NDUFS4 NDUFS5 NDUFS8 NDUFV1 NDUFV2 NEK2 NELFB NET1 NF1 NFIC NFIL3 NFRKB NGLY1 NHERF2 NHP2 NHSL3 NIBAN2 NIPA1 NIPSNAP2 NISCH NKTR NME4 NOL8 NOLC1 NOP53 NOS3 NOTUM NPC1 NPEPPS NPHP4 NPIPA1 NPIPB3 NPLOC4 NPM1 NPRL3 NR3C1 NRIP1 NSA2 NSD3 NSDHL NSMF NT5DC1 NT5DC2 NUBP2 NUCB2 NUCKS1 NUDT21 NUDT4 NUF2 NUFIP1 NUMA1 NUMBL NUP107 NUP153 NUP210 NUS1 NUSAP1 OAZ1 OBSL1 OGA OGFR OLA1 OPN3 ORAI2 ORC1 ORC2 ORC3 OSBP2 OSBPL3 OSBPL8 OSBPL9 OSGIN1 OSGIN2 OSTC OTUD4 P4HA1 PA2G4 PABIR2 PABPC1 PABPC4 PABPN1 PACSIN2 PAFAH1B2 PAICS PAK2 PAK4 PALM PALM3 PANK1 PANK3 PAPOLA PAPSS1 PAQR4 PARPBP PATL1 PAXBP1 PBK PC PCBP1 PCGF2 PCIF1 PCK2 PCLAF PCM1 PCMT1 PCMTD1 PCNP PCNT PCOLCE PCSK6 PCYT2 PDAP1 PDCD6IP PDHA1 PDIA6 PDK1 PDLIM5 PDLIM7 PDZD8 PEAK1 PER1 PEX6 PFAS PFDN4 PFDN5 PFKFB2 PFKFB4 PFKL PFKP PGGHG PGM3 PGRMC1 PGRMC2 PHF10 PHF14 PHF3 PHIP PHPT1 PHYKPL PIGN PIGQ PIGT PIK3C2A PIK3CA PIK3CB PIK3CD PIM1 PIN1 PITPNM2 PKLR PLCD1 PLCD3 PLCG1 PLEC PLEKHA2 PLEKHA4 PLEKHB2 PLEKHG2 PLEKHJ1 PLIN2 PLIN3 PLK1 PLK4 PLXNA1 PLXNA3 PLXND1 PMM1 PMPCB PNISR PNN PNPLA8 PNRC2 POLD1 POLD2 POLD4 POLK POLR1A POLR1B POLR2E POLR2J POLR2K POLR2M POMP POP7 POR PPA1 PPARD PPIA PPID PPIG PPIL1 PPIL2 PPOX PPP1CA PPP1CC PPP1R10 PPP1R15A PPP1R16A PPP1R2 PPP2R1A PPP2R1B PPP2R2A PPP2R5A PPP2R5E PPP4C PPP6R1 PPP6R2 PQBP1 PRC1 PRDX1 PRDX2 PRDX5 PREP PREPL PRIM2 PRKAB2 PRKAR1A PRKAR1B PRKCSH PRKRA PRKRIP1 PRMT1 PRMT5 PROS1 PRP4K PRPF38B PRPF6 PRR11 PRR12 PRRC1 PRRC2C PRSS53 PRUNE1 PSAP PSD4 PSKH1 PSMA2 PSMA4 PSMA5 PSMA6 PSMA7 PSMB7 PSMD10 PSMD12 PSMD14 PSMD6 PSME4 PTAR1 PTBP1 PTBP3 PTDSS2 PTGES2 PTGES3 PTK7 PTMA PTOV1 PTP4A1 PTP4A2 PTPN11 PTPN12 PTPRF PTPRS PTTG1 PUF60 PUM2 PUM3 PYCR1 PYURF QKI QSER1 QSOX1 QTRT1 R3HDM1 RAB10 RAB11B RAB14 RAB1B RAB27A RAB28 RAB31 RAB4A RABEP1 RABGGTA RABGGTB RABL3 RAC3 RACGAP1 RAD18 RAD21 RAD23B RAF1 RALB RALGDS RAN RANBP2 RANGAP1 RAP1GAP RAP2C RAPGEF1 RARS1 RBBP4 RBBP7 RBBP8 RBIS RBL2 RBM14 RBM25 RBM27 RBM28 RBM42 RBMX RCC1L RCN2 RCOR1 RDH11 RECQL4 REEP4 REEP6 RELA RELN REXO2 RFC1 RFC3 RFC4 RFC5 RFNG RFXANK RGL2 RHBDF1 RHOBTB3 RHOC RHOT1 RHOT2 RIC8A RICTOR RIF1 RIMOC1 RIOK3 RIPOR1 RLIM RNASEH2A RNASET2 RNF111 RNF126 RNF138 RNF145 RNF187 RNF20 RNF215 RNF24 RNF26 RNGTT RNH1 RNMT RNPEPL1 RNPS1 RO60 ROCK2 ROMO1 RPA1 RPA3 RPL10A RPL11 RPL13 RPL13A RPL14 RPL17 RPL18A RPL21 RPL22 RPL23 RPL24 RPL26 RPL27 RPL28 RPL30 RPL31 RPL34 RPL35A RPL36 RPL36A RPL39 RPL4 RPL41 RPL5 RPL6 RPL7 RPL8 RPL9 RPLP1 RPLP2 RPS12 RPS13 RPS15 RPS15A RPS16 RPS18 RPS19 RPS2 RPS20 RPS21 RPS23 RPS24 RPS25 RPS27 RPS27A RPS27L RPS28 RPS3A RPS4X RPS5 RPS6 RPS6KA3 RPS6KB1 RPS6KB2 RPS7 RPS9 RPTOR RRM1 RRM2 RRM2B RRP1 RSF1 RSL1D1 RSRC1 RTL10 RTN3 RTRAF RUNX1 RUSF1 RWDD1 RYBP S100A6 SAC3D1 SACK1D SAPCD2 SARS2 SAT1 SBDS SBNO1 SC5D SCAF1 SCAF11 SCAMP2 SCAMP3 SCAND1 SCAP SCCPDH SCD SCFD1 SCOC SCP2 SCYL1 SDHD SEC16A SEC22B SEC23A SEC31A SEC61G SEC62 SEL1L SELENBP1 SELENOF SELENOO SEMA4C SEPTIN9 SERBP1 SERF2 SERINC1 SERINC3 SERP1 SERPINB9 SERPINF1 SERPINH1 SET SETD1B SETD5 SETX SF1 SF3B1 SF3B3 SF3B5 SFPQ SFT2D1 SFXN1 SGO1 SGO2 SGPP1 SGSM2 SGSM3 SH2B1 SH3BGRL3 SH3BP1 SH3BP2 SH3GL1 SH3GLB2 SHISA5 SHKBP1 SHLD2 SHPRH SIN3B SINHCAF SIRT2 SIRT7 SIVA1 SIX4 SKA1 SKIC2 SKIC3 SKIC8 SKP1 SKP2 SLC16A1 SLC19A1 SLC1A4 SLC1A5 SLC20A1 SLC25A1 SLC25A23 SLC25A25 SLC25A3 SLC25A33 SLC25A39 SLC25A42 SLC25A5 SLC27A5 SLC29A1 SLC2A3 SLC2A4RG SLC30A10 SLC30A5 SLC31A1 SLC35A3 SLC35F5 SLC38A2 SLC38A5 SLC39A10 SLC39A14 SLC43A1 SLC4A2 SLC4A7 SLC5A3 SLC60A2 SLC66A1 SLC66A2 SLC67A1 SLC6A6 SLC6A9 SLC71A1 SLC7A11 SLC7A5 SLC9A8 SLK SMAD5 SMAP2 SMARCD2 SMC2 SMC4 SMG1 SMIM13 SMIM3 SMPD4 SMS SMTN SNAP23 SNRNP25 SNRNP27 SNRNP48 SNRPB SNRPB2 SNRPD1 SNRPE SNRPG SNX13 SNX15 SNX3 SNX6 SNX9 SOD2 SON SOS1 SOX12 SOX5 SPAG5 SPAG9 SPC24 SPCS2 SPDL1 SPG7 SPHK1 SPNS1 SPOUT1 SQLE SQSTM1 SREBF1 SREBF2 SREK1 SRM SRP19 SRP54 SRP72 SRP9 SRPK1 SRRT SRSF3 SRSF9 SSNA1 SSR1 SSR2 SSR3 ST13 ST3GAL1 ST6GAL1 STAG2 STARD4 STARD7 STAT5B STIL STK11 STK25 STK40 STMN1 STOM STRAP STRN4 STT3B STX2 STX3 STX7 STXBP4 SUB1 SUCLA2 SUCLG1 SUCLG2 SUCO SUDS3 SUGP2 SULT1A1 SUMO2 SUPT5H SYNCRIP SYNGR2 SYPL1 SZT2 TAB3 TACC3 TADA1 TANGO2 TAOK1 TAOK2 TARBP1 TAX1BP1 TBC1D10B TBC1D13 TBC1D9B TBCA TBCD TBL3 TCAIM TCERG1 TCF25 TCF3 TCP1 TDP1 TECR TERF1 TESC TET1 TFAM TFDP1 TFG TFR2 TFRC TGFB1 TGFBR1 TGM2 THAP4 THEM6 THOP1 TIA1 TIMM10B TIMM13 TJP2 TK1 TKFC TKT TLE5 TLN1 TM7SF2 TMED2 TMED7-TICAM2 TMED8 TMEM106B TMEM123 TMEM129 TMEM141 TMEM161A TMEM181 TMEM201 TMEM219 TMEM222 TMEM230 TMEM33 TMEM38B TMEM41A TMEM64 TMEM87B TMEM8B TMEM97 TMPO TMSB4X TMX3 TNIP1 TNKS2 TNPO1 TNPO3 TNRC18 TNXB TOM1L1 TOMM20 TOMM40 TOMM6 TOMM7 TOMM70 TOP1 TOP1MT TOP2A TOR1AIP2 TOR4A TP53BP1 TPM1 TPM2 TPM4 TPR TPRA1 TPT1 TPX2 TRAF7 TRAPPC12 TRAPPC5 TRAPPC6B TRAPPC8 TRIB3 TRIM10 TRIM28 TRIM44 TRIM56 TRIP12 TRMT1 TRMT2A TRMT61A TRUB1 TSN TSPAN14 TSPAN17 TSR1 TST TTC19 TTC3 TTPAL TUBA4A TUBB2A TUBB4B TUBB6 TUBG1 TUT4 TVP23B TXN2 TXNDC5 UAP1L1 UBA5 UBE2D1 UBE2E1 UBE2I UBE2R2 UBE3A UBE3C UBL4A UBN2 UBR5 UBXN6 UBXN7 UFL1 UGCG UGDH UGGT1 UHMK1 UHRF1 UNC119B UPF1 UQCR10 UQCR11 UQCRB UQCRC1 UQCRC2 UQCRH USF2 USP1 USP22 USP24 USP34 USP40 USP45 USP7 USP8 UTP14C UTP18 VAMP8 VAPA VARS2 VBP1 VCPIP1 VDAC1 VDAC2 VDAC3 VEZT VMA21 VMP1 VPS13A VPS13C VPS28 VPS29 VPS39 VPS51 VPS54 VRK2 VTA1 VWA8 WASHC4 WDHD1 WDR1 WDR13 WDR45 WDR83OS WEE1 WHR1 WRN XIAP XPO7 XPOT XPR1 XRCC1 XRCC3 XRCC5 XRCC6 XRN1 XYLT2 YIF1A YIF1B YIPF3 YIPF4 YIPF5 YJEFN3 YWHAE YWHAZ ZBTB33 ZBTB40 ZC3H18 ZC3H7B ZCCHC9 ZDHHC8 ZER1 ZFAND5 ZFPL1 ZFYVE27 ZGPAT ZMIZ2 ZMPSTE24 ZMYM2 ZMYND8 ZNF134 ZNF146 ZNF276 ZNF282 ZNF318 ZNF444 ZNF460 ZNF529 ZNF562 ZNF574 ZNF592 ZNF598 ZNF638 ZNF664 ZNF706 ZNF746 ZNF787 ZNF83 ZNF841 ZNHIT3 ZRANB3 ZSWIM8 ZWILCH ZYX
